Paper: PMC10569512 (part 1 of 2)
Source: Rummagene, which extracts columns of genes from supplementary tables. Genes are given as human symbols even where the study used another organism, and not in the table's order.

Column: pcbi.1011476.s010.xlsx-S9_Table-Unnamed_1
Caption: **S9 Table**  Important (top 1% ceiling) genes identified by Random Forests and XGBoost.(XLSX)  Click here for additional data file
Genes (231): GCK, B4GALT3, MME, ATP6V1F, DPYD, CCNA2, TF, SELENOI, CHST7, ALG3, BTD, GGPS1, CA4, FGF2, TSLP, UGP2, GSTM5, APOB, RRM2, CYP2A6, ZNF676, NR5A2, RFX5, SPRY2, CPA1, NMNAT2, ATP6V0B, GNG13, ADCYAP1R1, NTRK2, CASP12, GNG11, SNRPB, COX6C, BMP6, LIPT1, PARP1, FEZ1, CALR, BAX, INPP1, UBE2C, CD36, EGFR, ICAM2, GHR, UBE2S, RAD51, PDE1A, PGP, RHOJ, EZH2, PAFAH1B3, FZD4, HYAL1, IRF7, ACOT7, S1PR1, LMNB1, SLC2A4, ABCA10, CXCL12, CLDN5, PDK4, RSPO3, IQGAP3, IL21R, ALDH1A2, KPNA2, CCNB1, NME1, CKMT2, NOTCH4, JAM2, TOMM40, NUP210, AURKA, IBSP, HBB, CAT, PPARG, COX7A1, MRPL14, BIRC5, SCN3A, FRMD1, PYGM, POP7, PAK5, CDC20, MOCS1, E2F1, TGFBR2, DDO, TPM3, CXCL2, GPX3, PSMC4, GTF2IRD1, HSD17B6, PPP1CA, SDS, PPP1R14A, FXYD1, CDO1, PCK1, TSPAN7, PLA2G4A, ADCY5, TPI1, CCNB2, VEGFD, HPD, GRIN2B, SLC17A7, TARS2, WASF3, ST6GALNAC3, CRYAB, YKT6, ADRB2, ACACB, ARF1, ST3GAL1, CAV2, PLK1, DMD, GPLD1, PLPP3, EDNRB, FMO2, CD34, ARPC5L, SQLE, GRK3, GRIA4, EXO1, MRPS12, STAT5B, CDC25C, FOS, PDE2A, ELANE, PTGS2, GSN, HCN2, ATP1A2, GABRD, AOC3, B3GAT3, ASPA, BPNT1, FOXO1, CCL14, PKMYT1, ALDOC, KL, GBA1, AOX1, ADH1C, LAMTOR2, ADH1A, RAC3, LSM4, SEC61G, GALNT15, OR2B6, PCNA, ACSM5, CPS1, MYH11, ALPL, HMOX2, CKS2, CNGA1, CCL11, MAOA, MRAS, GNAI1, TPO, CFL1, ALDH1L1, AVPR2, CFD, KIF23, HPSE2, FLAD1, VWF, MASP1, TLR4, ATP6AP1, B3GALT1, POLR3K, COMP, LIFR, ITGA7, GNAL, NPR1, CDK1, CCNE1, TNXB, PIK3R1, LHCGR, CYP7A1, RGN, LEPR, ANGPT4, CACYBP, PLPP1, IL4I1, MMP13, CAV1, MAP1LC3C, IL33, RNASEH2A, INMT, NEIL3, FHL1, SCN4B, SEMA3G, FEN1, EPAS1, PER1, GABARAPL1, LPL, TXNIP, PKN1, STAT5A, PTTG1, NFS1, CD80

Column: pcbi.1011476.s010.xlsx-S9_Table-Unnamed_3
Caption: **S9 Table**  Important (top 1% ceiling) genes identified by Random Forests and XGBoost.(XLSX)  Click here for additional data file
Genes (248): MAPK10, GALNT15, FGF10, PER1, NTRK2, POP7, PAK4, SNRPD1, NMNAT2, MOCS1, AGTR1, ENPP2, COMP, ACSM5, ELANE, PCYOX1, PPP1R14A, ADH1C, SOX17, TGFB1, PAK5, GRIN2B, CKMT2, CXCL3, NEIL3, GNG13, SQLE, SEC61G, CYP7A1, ATP1A2, GNG11, RGN, CLTC, UBE2T, CDC42, OXSM, IRAK1, TF, SDS, RAD51, OR51E2, KAT2B, GALNT5, AQP1, ANGPT4, PLA2G4A, ERG, HRAS, ARF1, FOS, HBB, PSENEN, PTPRN, FMO2, UBE2C, GALE, PCK1, COX6C, RSPO3, CCNA2, SPRY2, PCNA, IL21R, PPARG, NPR1, TPO, GRK3, ATP6V0C, ADCYAP1R1, TLR4, SLC17A7, RAC3, CASP12, LPL, AVPR2, TRAF2, RNASEH2A, IBSP, B3GALT1, CCL14, CXCL2, TSLP, WASF3, EPAS1, POLR3K, LIPT1, ALDH1L1, COL10A1, SSTR1, FOXO1, HPSE2, EDNRB, B4GALT3, ADCY4, SCN4B, IL4I1, PKMYT1, CAT, IL33, AK5, ARPC5L, CPA1, OXTR, PIK3R1, FEN1, TAF8, ACOT7, IL6, VDAC1, B3GAT3, DMD, CXCL12, DPYD, PYM1, MNX1, RELN, ABLIM3, KL, PPP1CA, DDO, AURKA, LEPR, MAP1LC3C, ALDH1A2, YKT6, CAV2, GNAI1, INPP1, PLPP3, HYAL1, ALG3, MRPL14, STK4, TK1, GSTM5, GBA1, GPER1, LIFR, ATG3, PDE2A, E2F1, ALDOC, EZH2, CNGA1, FLAD1, ADH1A, STAT5A, ACACB, PIGU, BIRC5, ICAM2, LHCGR, LAMTOR2, IFNGR1, SIPA1L3, HCN2, ABCA10, AOX1, GABRD, VWF, TNXB, TSPAN7, AKT1, ASPA, KPNA2, FLNC, CDO1, TXNIP, ST3GAL1, SLC19A3, CA4, IRF7, CRYAB, SCN3A, ADIPOR1, CD36, ATP6V0B, BPNT1, PTTG1, CACNB3, LSM4, CD34, MAPT, RFX5, FXYD1, VKORC1, CHST7, PLK1, RRM2, AOC3, FGF2, CKS2, SRC, HSD17B6, S1PR1, UBE2S, ATP6AP1, CALR, MRPS12, CAV1, MME, CPS1, BMP8A, PIP5K1B, ISG15, PSMC4, ADRB2, PDK4, RSL24D1, EXO1, MAOA, CCNB1, CLDN5, CCL11, SRSF5, CTU1, MASP1, CDC25C, IQGAP3, INMT, TARS2, GNAL, JAM2, PLPP1, GCK, TGFBR2, GNG5, OR2B6, CYP2A6, CARD14, CDK1, VEGFD, BAK1, FRMD1, MRAS, ST6GALNAC3, GSN, HMOX2, BAX, PCYT2, SLC2A4, CD40, KRAS, TPI1, IL12B, EGFR, PYGM, AKT3

Column: pcbi.1011476.s010.xlsx-S9_Table-Unnamed_5
Caption: **S9 Table**  Important (top 1% ceiling) genes identified by Random Forests and XGBoost.(XLSX)  Click here for additional data file
Genes (241): CST1, VEGFD, ITGA8, TSPAN7, SRPRB, SLC26A3, UGT1A10, CMA1, SHMT2, IFNG, SCLY, EXOSC7, ETV4, PCK1, CXCL12, TST, NOTUM, B3GALT6, MRPL17, PLCD1, ACACB, AOX1, CARS2, AKR1B10, RPL10L, TRAF5, CCNE1, SYNPO, HTR1D, GLP2R, TG, CDKN1A, GNG13, MAPK15, RNF125, ACADS, WNT7B, ALPI, F2RL1, ACAA2, ACTR3B, IL23A, KRT20, PINK1, ELANE, SPDYC, MTHFD1L, ZNF229, CCL23, NGFR, LIPT2, IL1A, GNAO1, LPO, XDH, ATP6V0A4, WNT2, KLC3, GTF2IRD1, VEGFA, PPP2R3A, ORC6, PLA2G10, PSAT1, CNR1, BRCA2, HTR4, CASR, SEM1, HMGCLL1, TNFRSF13B, HSD17B2, CDH3, SULT1A2, AHCYL2, RIPK2, MYO1A, DHRS11, E2F1, CFD, CHAT, CD36, ADH1C, OXTR, PDE9A, GABRG1, SCNN1B, BCAP31, ADH1B, GRIN2B, HMOX1, ZNF473, RAE1, ACOX1, MAN1A1, GNG7, PTH1R, CSNK1E, PRKACB, SLC39A10, SST, APLN, GNA11, HPSE2, ASAP3, DPF3, FCER1A, B3GNT7, POLD2, AJUBA, P2RY1, CA2, PDK4, PTK2B, UBE2S, GRIN2D, CSNK2A2, SLC17A8, PAPSS2, CHPF, GCNT2, ULBP1, SLC4A4, BTD, CLDN23, HOXD1, VAMP2, MET, HMGCS2, AQP7, CDKN2B, AVPR1B, TCN2, EZH2, PRKCB, CLDN1, SCIN, CNTFR, NUP155, POLR1B, PYY, HK2, CYP27B1, PIGZ, PLCG2, RXRG, RFC3, CADM3, FGFR2, C7, AASDHPPT, POLR1D, ADCY5, SLC22A5, ZNF492, ATP1A2, KRT24, UGP2, SMPD1, TEAD4, PDX1, PRKG2, GREM2, FUCA1, FUT1, ENTPD5, NR5A2, FLAD1, PLCG1, PTGER4, GSTM5, ZNF74, COL10A1, NR3C2, KLF4, ABCB11, PRKDC, PDE6A, CP, LSM8, SGCG, CPEB3, MSX2, CITED2, GCG, EPHX4, ASPA, SPTBN2, IRAK1, MOGAT2, B3GALT4, CA7, LILRB5, TLR3, LPAR1, CNGB1, DAO, COL11A1, TPH1, RDH5, MAPK10, AKR1C4, PLCE1, CTSG, RBM28, RP9, XRCC2, ATP6V1F, ATG9B, LARGE2, GNAI1, PLPP1, WNT3, NTN1, CDK4, CASP7, TUBB4A, GPX3, KAT2A, GAD1, RSPO2, GPT, CCND1, MGLL, TRIB3, TUBAL3, PGM1, TAT, TP53INP2, RFXAP, MGAT4C, UBE2C, SCUBE2, COL4A6, PSPH, IL6R, BMP3, GALNT6, CXCL3, BCAT1, SELENOI

Column: pcbi.1011476.s010.xlsx-S9_Table-Unnamed_7
Caption: **S9 Table**  Important (top 1% ceiling) genes identified by Random Forests and XGBoost.(XLSX)  Click here for additional data file
Genes (262): EZH2, KRT24, GRIN2D, MAPK10, RP9, ACAA2, RSPO2, UGP2, SPTBN2, DCC, COL11A1, BMP5, POLR1B, ASAP3, IL2, RUNX1, MET, TXNIP, PRKACA, ATP1A2, CLDN1, TUSC3, PCYT1A, GNG13, CALCRL, ATG9B, GAD1, CMA1, MYC, F2RL1, BMP3, RALB, PERP, CPEB3, TG, MRPS2, ORC6, OR10G4, CDH3, PAK2, XDH, TP53INP2, VIP, UGGT2, MGAT4C, SLC26A3, CFD, ZNF492, CCL23, NFATC3, ACADS, PTGES3, SF3A1, TUBB4A, AOX1, HSD17B2, SEMA6D, GALNT6, TLR3, SRP14, GREM2, GNG7, SST, HLA-DMA, SEM1, FCER1A, PDX1, ATP6V1F, SLAMF1, LARGE2, CCND1, PRKG2, MSX2, ACACB, XYLT1, SGCG, TMPRSS2, RALA, LIPT2, ENPP6, ADH1B, CCL1, PRKDC, GIPR, CACNA1D, MTHFD1L, PDE9A, MYL2, RFC3, HTR1D, ITGA8, RDH5, IL1A, HLCS, HMGCLL1, UBE2C, PPP2R3A, PLPP1, GABRG1, CD79A, WNT7B, PDK4, B3GNT7, PPARG, PINK1, ATP6V0A4, EPHX4, ELANE, JUN, CD36, GTF2IRD1, AKT2, SMPD1, RALGDS, RIPK2, AXIN2, ZNF473, IRAK1, CSNK2A2, VEGFA, ULBP1, GPX3, HPSE2, GNA11, TPH1, CST1, PTGER4, KLF4, CSNK1E, MMP7, ALPI, NGFR, ACOX3, GCG, TRIB3, IL1B, CADM3, RAE1, HTR4, PAPSS2, GPT, EGF, KAT2A, SLC4A4, CNGB1, ACTR3B, ASPA, CA2, B3GALT4, SCIN, PLCG2, SCUBE2, PRKAA1, ACOX1, NDST1, CARS2, RXRG, PDCD4, GSTM5, CCNE1, SERPINE1, SLC26A2, PLCE1, TUBAL3, KRT20, POLR1D, ARF6, RNF152, CSE1L, CACNG7, PGM1, RNF125, PSAT1, AKAP13, CDKN2B, PGA5, PLA2G10, CHRM1, RPS6KB2, PTH1R, SLC23A1, PCK1, KLC3, GCNT2, MOCS3, NSDHL, SLC17A8, TRAF2, MRPL17, POLH, TNFRSF13B, OXTR, GCK, ACKR3, FUT1, NR5A2, FUCA1, ABCA8, APLN, EXOSC7, UGT1A10, SCNN1B, ADH1C, TAT, SLC22A5, ACP2, NR3C2, CNR1, E2F1, DPM2, AHCYL2, AJUBA, CALML3, CHRM3, GHRH, CHRNA7, AKR1B10, JAK1, BCAT1, SLC39A10, PYGM, HMGCS2, PLCD1, ENTPD5, PRKACB, STX1A, XPO4, XRCC2, WNT2, NTN1, CASR, CASP7, NDUFB6, ENPP3, GNAI1, IL6R, IL23A, AMPD1, POLD2, PTK2B, CTSG, MAPK15, DAO, CDKN1A, TNFRSF17, CDC16, UGT2A3, SHMT2, DPF3, APOB, ZNF74, GSK3B, UBB, EDN3, AKR1C4, CXCL3, CA7, CP, P2RY1, LPAR1, SCLY, PRKCB

Column: pcbi.1011476.s010.xlsx-S9_Table-Unnamed_9
Caption: **S9 Table**  Important (top 1% ceiling) genes identified by Random Forests and XGBoost.(XLSX)  Click here for additional data file
Genes (225): FOXA3, ADH1C, HMOX1, ATP6V1G3, RAB11FIP4, DDB2, BHLHE41, CTH, WNT9B, GLB1, SCD, TMPRSS2, RPL36A, TUBB2B, EGF, AICDA, DUSP9, NEIL3, KCNJ10, HSD3B7, ATP6V1C2, CEL, POLR1D, ALDH3B2, APLN, VEGFA, STX4, LARGE2, ATP1A1, AK5, ENPP3, EPN3, OR51E1, RASSF2, SELENBP1, TH, HSPA6, CHST6, ARG2, NAT2, FXYD4, CYP2B6, PRDM16, GRIK3, LOC102723475, CDC45, CYP2J2, KIF5A, PSAT1, CACNA2D2, ADRB1, PLCZ1, TNNC1, PDE1A, ASPNAT, SEMA5B, GUCA1C, RFC2, FBXO2, GABRA2, PCCB, SHMT2, PLA2G4F, PAK5, CD40, TUBA3D, TREM2, IL20RB, GOT2, CASR, CHSY3, BIRC5, FCGR3A, CA9, FGF9, GAS1, PPP1R3C, CGA, C3, ELMO1, HS6ST2, LARS2, LAMA4, REXO1, TAF7L, SDS, TRPV6, ESRRB, CDKN2A, BMPR1B, ACSL6, HSD11B2, GAPDH, UGT2A1, E2F2, COXFA4L2, ATG16L2, PPP1R1B, NCR1, BNIP3, HSPA2, KLK1, GGT6, ANG, EIF4EBP1, HADH, ENTPD3, CAV2, GABRD, SLC9A4, CLDN8, RPS2, FABP6, PLA2G3, MAPK4, B3GALT2, ST8SIA5, PCYT2, PRF1, GSTM3, SEC61G, FASLG, LIAS, NOS1AP, CD1D, CLDN19, COL4A6, GALNT3, PIK3R6, IL2RB, FOLR3, COX4I2, GABARAPL1, HLA-F, C7, PIGL, CDC25C, CCL5, GCGR, SFRP1, PLK1, THOC6, ELF5, DLL4, BTD, ACOT12, TNFRSF14, MLKL, TNFSF14, VWF, PKMYT1, HLA-B, KSR1, EPB41L4B, AP1M2, GAL3ST1, HTR3B, LILRB1, TST, TRADD, DAO, PGF, MTCP1, IGFBP3, TP73, A3GALT2, ATP6V0D2, MAN1C1, COL23A1, PLPP4, FCER1G, L1CAM, TYRP1, COLGALT1, NECTIN4, IPO13, OR2A4, PAK6, EME1, IL20RA, CKMT1B, PPP2R2B, ARRB2, CXCR4, DCXR, HMGCS2, PSMB8, HCRTR2, IDUA, GPC3, KISS1R, HYKK, SUCLG1, GRM1, KNG1, ATP6V0A4, CXCL9, IDO1, TRIB3, EXO1, P2RX7, SCARB1, EGLN3, PIK3C2G, VKORC1, GATA3, AQP2, PFKFB2, HK2, DCN, ENO2, PTGER1, PIK3R5, RPS6KA6, POLL, DEFB1, SLC24A4, PFKP, SPTBN2, CCND1, BMP7, PHKA2, ERBB4, SLC6A3, IRS4

Column: pcbi.1011476.s010.xlsx-S9_Table-Unnamed_11
Caption: **S9 Table**  Important (top 1% ceiling) genes identified by Random Forests and XGBoost.(XLSX)  Click here for additional data file
Genes (237): PLPP4, PCYT2, FGF9, ELMO1, WNT9B, EGF, EARS2, KLC3, PIGL, OR51E1, IL20RB, PLA2G3, SFRP1, WNT10A, CD68, AHNAK2, CA9, BAD, LCP2, SERPINA5, UGT2A1, PPP1R1B, FABP6, GRM1, GCGR, TRADD, NR0B2, TCERG1, TUBB2B, CALCA, CHRNA6, SLC9A4, HTR6, FOLR3, PSMB8, HS6ST2, MLKL, GPC3, CYP2J2, PRF1, ST8SIA5, FCER1G, PAK6, CD1D, LAMA4, PHKA2, EPB41L4B, RASSF2, EGLN3, EXO1, KLK1, P2RY1, RALGDS, HLA-B, UBA3, TAPBP, ST6GAL1, POLR1D, KNG1, AP1M2, VKORC1, PAH, GRIK3, BTD, TNNC1, STX4, TMPRSS2, OGDHL, HSPA2, HMOX1, CALML3, SLC6A3, GSTM3, GGT6, CEL, CKMT1B, AQP2, NAT2, DDX39B, CDKN2A, HLA-F, IDO1, MAN1C1, ATP6V1C2, TREM2, GABRA2, CGA, RFC2, NXF1, SELENBP1, CXCR4, ADCY1, GUCA1C, PCCB, PDE1B, URM1, PLCZ1, PSAT1, PLA2G4F, SEC61G, DCXR, PFKFB2, PFKP, FCGR3A, ADRB1, TYRP1, CACNA1D, B4GAT1, PTPRN, VEGFA, COX6A2, VDAC1, ARRB2, AICDA, DDB2, IL2RB, CCL5, PDE1A, COL23A1, IDUA, PIK3C2G, SLC16A3, HMGCS2, SCD, GABARAPL1, PLAT, FUT7, SHMT2, MECOM, NOS1AP, DLL4, GLS2, BNIP3, FOXA3, SSR2, CXCL10, PYGL, CDC25C, SLC6A4, EIF4EBP1, MRPL34, C3, PLCG2, ACSL6, TP73, P2RX7, CLOCK, ENO2, PGF, IL4I1, KCNJ10, HK2, ASPNAT, PIK3R5, CASR, FUT2, MTCP1, HYKK, CCND1, DEFB1, FXYD4, GATA3, TAF7L, TRPV6, EPN3, TRIB3, ATP6V1G3, DUSP9, CD40, SPTBN2, MAP3K5, COL4A6, ALDH3B2, AK5, XRCC5, PLK1, LILRB1, CLDN8, MAPK4, OR2A4, KSR2, GABRD, KSR1, IL20RA, PRDM16, CACNA2D2, RPS2, HSD11B2, ZNF582, GALNT3, MAN2B1, ELF5, OR52N4, CACNA2D3, NECTIN4, CYP2B6, LOC102723475, SEMA5B, BMP7, EME1, ENTPD3, HADH, TYMP, PKMYT1, COXFA4L2, ENPP3, CLCN5, HSD3B7, TUBA3D, REXO1, SDS, SLC25A5, KAT5, ATP6V0D2, BMPR1B, SST, NEIL3, BIRC5, TIMP3, ERBB4, COL4A2, IGFBP3, ADH1C, LIAS, ACOT12, CHST11, TBX21, THOC6, NOS1, SCARB1, E2F2, CHST6, GAL3ST1, CCNA2, ATP1A1, SCNN1G, CTH

Column: pcbi.1011476.s010.xlsx-S9_Table-Unnamed_13
Caption: **S9 Table**  Important (top 1% ceiling) genes identified by Random Forests and XGBoost.(XLSX)  Click here for additional data file
Genes (242): NXF3, HTR3C, SLC39A8, MASP1, GSTM5, ACTN2, PHKA1, GRIA1, TEK, PYCR1, ANGPT4, PPIF, ADRB2, COL6A6, IL33, FHL1, ASPA, CAV3, GABARAPL1, COL11A1, CAMP, B4GALT3, HLA-E, E2F2, GTF2E2, HSPD1, AGER, PILRA, AQP4, CD36, WNT3A, HACD4, IRAK1, BIRC5, IHH, PCYOX1, OLR1, CHEK1, PAPSS2, PIP5K1B, CAV1, DPM2, AGTR1, GHR, PAK1, BHLHE41, CFP, GNAQ, SPP1, CDH5, MARCO, ABCG2, NEIL3, P2RY1, AOC3, RAMP2, FLAD1, CLDN5, FGF2, KRT27, MRAS, LAMP3, GUCY1A2, IL4I1, POLR2H, OR2W3, NRG3, CYP1A2, FXYD1, ADH1B, HK3, IL3RA, ERO1A, TGFBR2, MS4A2, ARHGEF26, COX7A1, CYP27A1, FARSB, FUT2, SGCG, GPI, KPNA2, PRKG2, BTD, PSMB4, EDNRB, SLC19A3, ETV4, ACVRL1, RSPO1, SLC24A4, ST6GALNAC3, STX11, MRPL12, ATIC, PIK3R1, TRPV2, SFTPA2, SNRPA, RGS9, HMGCLL1, CBX3, ERG, ITGA8, ARRB2, FGFR4, MOGAT1, PTCRA, OR6K3, BDNF, CHRM2, DAO, MGAT3, C8B, SNRPE, TUBB3, EXO1, CTU2, FEN1, MRPL3, MAPK4, CPB2, ADH1A, FABP4, CHPT1, FEZ1, NQO1, ADRA1A, ACACB, ALOX5, NOS1, CA2, SELP, EFNA3, RFC4, TNFSF13, RSPO2, KLF2, S1PR1, CACNA1S, LDHA, CHRM1, ATP1A2, SRPK1, EIF2AK1, HSPA5, PLA2G4F, GRIK4, STX1A, EFNA4, NEU1, APOA1, HMBS, CALCRL, NTRK3, CBLC, RXRG, ALG3, CDC6, CFD, TNNC1, MFNG, ST14, CLDN18, CCNB1, PDIA4, COX4I2, WNT7A, INMT, TLR4, CHPF2, MME, ARHGEF6, CDC25C, BUB1B, SEC61G, ABCA8, RHOJ, CDO1, PFKP, CARD14, NDST1, PECAM1, PSAT1, SLC2A1, OTC, RAD51, CCNB2, PAX6, LILRA5, ALDH2, KCNK3, FMO2, PABPC1, NME1, CREB3L4, SLC6A4, PSAPL1, CAT, CASP12, ADCY4, VEGFD, GAPDH, ENO1, UBE2T, JAM2, ACSM1, CYP27B1, GPD1, ALPP, EPAS1, CA4, CYP17A1, NLRC4, NPR1, HPSE2, PTH1R, GRK5, CDC20, CCNE1, KL, PRKCQ, AGRP, B3GNT3, B3GNT2, PRKCE, CLEC1B, SDSL, ADCY8, MITF, KCNA4, BTK, ACKR4, PTGER4, SH3GL3, EZH2, PAFAH1B3, IKBKE, PC, CCNA2, BST1

Column: pcbi.1011476.s010.xlsx-S9_Table-Unnamed_15
Caption: **S9 Table**  Important (top 1% ceiling) genes identified by Random Forests and XGBoost.(XLSX)  Click here for additional data file
Genes (270): CRB3, POLE2, RAC2, HACD4, CRY2, PFKP, AGTR1, MITF, ALDOA, IL6, CARD14, LDHA, UBE2T, HMBS, PYCR1, CACNA1S, SLC39A8, KCNK3, KPNA2, FXYD1, PRKCQ, ADCY4, PIAS1, P2RY1, AQP4, PRPH, KCNA4, PAFAH1B3, PCYOX1, SPP1, HSPB1, CHRM2, STX11, GPD1, LPL, ERO1A, CLDN18, FUT2, PAPSS2, EXO1, PTCRA, MASP1, PIK3R1, CYP17A1, ACACB, GABARAPL1, DKC1, ST6GALNAC3, PHKA1, CDK4, CYP27B1, EFNA3, HLA-E, EGF, ACSM1, CACNA1A, HPSE2, NDUFB11, IKBKE, CYBRD1, AK4, JAM2, MRPL36, NCF2, VEGFD, EDNRB, FMO2, CHPF2, NME1, GPI, CA4, GUCY1A2, BUB1B, IKBKG, SAV1, CDC20, ABCA8, TEK, GHR, ASPA, PKM, CALCRL, SH3GL3, SLIT3, ADH1B, LYN, C8B, NECTIN1, HTR3C, ATIC, CAT, CALY, BST1, CFD, OR51A2, GRIA1, OR51A4, PAK1, PAICS, NQO1, GRK5, CYP1A2, CASP12, SRPK1, NTRK3, ABCG2, AGRP, CD36, S1PR4, TUBB3, BIRC5, IL1A, KLF2, ALDH2, ALPP, BDNF, FGFR4, RAP1A, CD58, COX7A1, CAB39L, TARS2, NDST1, FGR, PPIA, EZH2, SNRPC, TRPV2, GPX5, AGER, PC, TNNC1, WNT3A, NXF3, CLEC1B, ACKR4, CHRM1, CYP27A1, SLC6A4, DDIT4, CCNE1, WIF1, IL3RA, PTH1R, MRPL3, OSCAR, TBXA2R, INMT, RAMP2, FCGR3A, GNAQ, BTD, HSPD1, ADRB2, PSAPL1, B4GALT3, PLCG2, MGAT3, IL7R, NDUFB1, OR2A25, TNFSF13, HSPA5, PAX6, AKT3, COL6A6, CAV1, HK3, POLR2H, ALG3, SLC2A1, SNRPE, GPX8, IHH, MYL9, APOB, GOT2, NFS1, IL33, PPIF, EPAS1, RSPO1, PSAT1, DPM2, CCNB2, LAMP3, PSMB4, FLAD1, CFP, ADCY8, PECAM1, NLRC4, ETV4, PRKG2, SDSL, MAPK4, B3GNT3, CREB3L4, ADAM10, GTF2E2, ALOX5, DAO, RXRG, PLA2G4F, ARHGEF26, STX1A, WNT11, HMGCLL1, FEN1, CBLC, PKIA, WNT10B, SEC61G, FEZ1, LARGE2, EIF2AK1, AOC3, COLGALT2, SLC19A3, C1QA, ERG, ARHGEF6, COX4I2, FHL1, APOA1, MS4A2, S1PR1, GSTM5, SERPING1, MARCO, NRG3, IL2, RGS9, E2F2, GDF10, STK3, PLCL1, SLC1A1, APP, MANBA, FGF2, CDC6, CCNB1, OR2T2, SGCG, P4HB, CA2, PTGER4, DUOX1, JAM3, PRKAA1, FABP4, ACP5, OTC, CCNA2, WNT3, NPR1, CHPT1, TGFBR2, PLA2G1B, ATP1A2, PIP5K1B, MRAS, ADRA1A, MME, CPB2, NOS1, KL, XRCC2, CDC25C

Column: pcbi.1011476.s010.xlsx-S9_Table-Unnamed_17
Caption: **S9 Table**  Important (top 1% ceiling) genes identified by Random Forests and XGBoost.(XLSX)  Click here for additional data file
Genes (229): SLC39A2, NAGS, CYP3A5, ZNF98, AK5, SLC2A4, HPD, ZNF516, RPE65, ALOX15, GSTM3, FZD8, CD81, COL10A1, ACSM1, NUP210, ACTC1, FEN1, LAMB3, PSMB10, CASQ1, SNRNP70, MNX1, ACE2, ZNF154, RXRG, GUCY2C, DAPK1, COL4A6, DEFB1, PTGS2, BTG3, B4GALNT4, RAB7B, CERS1, TECR, WNT10A, ETNK2, REC8, VARS2, TRPC3, MGAT4C, PPP1R3C, CDC20, CLU, CYP27A1, EPHA8, BCL2L2-PABPN1, A4GALT, UBE2C, TLE2, LARGE1, PDE1C, TUBB4A, CCND2, HOGA1, RAC3, TCN2, CHST4, KCNJ5, P2RY2, MANBA, DNAH5, EFNA2, B3GALT6, AOX1, ALDH3A1, ACP5, AMH, CEL, UQCRHL, GSTM4, CDC25C, PIK3C2G, PARP3, PKN1, ATP6V0A4, ADCY5, ALDOC, INMT, ARHGDIG, KSR1, GABRA3, ST6GALNAC4, CD40, GALNT6, FGFR2, GCK, GCNT4, SEC62, GSTP1, CA14, SELENBP1, GNAZ, ATP6V1G3, BDH2, MYLK, CLDN19, PPARGC1A, TWIST1, ID1, RAB9B, PENK, ALDH2, AQP5, FADS2, COL23A1, ACOX2, CYP11A1, ACACB, MATK, PLA2G3, CYB5R2, AKR1B1, SPDYA, PIPOX, CRYAB, GNAO1, OGDHL, ALAD, SLC8A2, ALDH1L2, GATA3, DCHS2, OR2B6, TAF7L, ENTPD3, PIP5K1B, DDO, APOBEC3G, EME1, ABO, TRPM2, EFNB1, KCNJ15, ASPA, RPS2, ZMPSTE24, QPRT, IPO4, ATG9B, IL11, GSTM2, PLAU, MAPK12, CPLX1, IL17RE, RRAS, KLK1, PYCARD, POLD2, CALM1, ATP1A2, PYGM, DAB1, CLCNKB, PAH, FOXM1, NXF3, HSPB1, ANGPT1, GNG13, ACE, CACNA1D, IDUA, TUBA4A, CTF1, APOBEC3C, ID4, FHL2, FOLR1, DLG4, OR7A5, CYBA, CTSB, GNAL, TRIP6, CXCR2, BTD, IL1A, AIFM2, DAB2IP, CCNA2, PAK5, KRT16, CALML3, MAT1A, GPLD1, SLC22A7, SNRPF, MARCKSL1, PLCD1, GGT6, PPP1R1A, UCN, EGLN3, GPX2, TPM1, PCYT1B, CAMKK2, BHLHE40, CTU1, RPL22L1, FEV, ULBP1, LIPE, MYL9, GADD45A, PRKCB, ARHGEF26, TCF7L1, NAT2, HSPA4L, SDS, BATF, GAL, NRG2, HPN, ME1, TMLHE, PDE7B, PAK3, ZNF157, STX19, POU2F3, PLCZ1, POLR2H, ZNF90, BIRC5

Column: pcbi.1011476.s010.xlsx-S9_Table-Unnamed_19
Caption: **S9 Table**  Important (top 1% ceiling) genes identified by Random Forests and XGBoost.(XLSX)  Click here for additional data file
Genes (290): GRIN2D, CPT2, NAT2, BMP4, NUP54, KITLG, KSR1, VDR, CEL, FGF18, ARHGDIG, ULBP1, FZD8, LILRB2, CIITA, ADH7, GGT6, DARS2, RFNG, ASPH, MGAT4C, PCYT1B, CDKN2A, ADCY5, ACSM1, GAL, GCK, OGDHL, SLC8A2, CHRM2, IPO4, DAB2IP, DLL3, ATP1B3, FRMD6, POLR2C, B4GALNT4, CHST4, FEV, EFNA2, IL6ST, PLCZ1, KCNJ3, GSTP1, B3GALT6, MAT1A, TECR, AK8, ATP1A4, GANC, NRG2, GNAZ, PIP5K1B, SRP54, ADCY6, ADCY9, HPD, ATG4D, ITGB8, SPR, ACOX2, PLCB4, CERS1, CLCNKB, DHDDS, PTK2, MYLK, NOS1, FUT3, KCNJ5, IL19, ETNK2, BCR, MAP1LC3A, ETHE1, COL23A1, GADD45A, SOS2, PLRG1, HLA-DOA, PLA2G3, ABCG4, MYL9, PIGL, TKT, AKR1B1, CACNA1B, HOGA1, PAK3, SLC6A11, APOBEC3C, MTOR, GNPNAT1, LARGE1, GABRA3, TAF7L, ALDH2, CAMKK2, MRPS10, MAPK12, COX7B, AOX1, FN1, IL20, MARCKSL1, POLK, COL2A1, CYLD, PIPOX, C5AR1, CCND3, FGF19, PIK3C2G, MAP3K14, LPCAT3, SLC19A1, CALML3, RRAS, CACNA1D, SERPINB5, GFPT1, UBE2C, GNAO1, GSTM4, MTHFD2, COL4A6, TGFA, UCKL1, AQP5, BAX, PYGM, CYP3A5, GATA3, HBB, ARF6, ACACA, MRE11, LIPE, FOLR1, ADRA1A, ITGB3, SMARCC1, SEMA4G, MAP2K6, CD40, CTU1, ZNF577, PIK3R2, ASAH1, UQCRC2, CLU, VAV3, CAV1, PPP3CA, MAML3, GNAL, DLG4, IRF7, QPRT, ATP6V1G3, HLA-DMB, SEC61B, SEM1, SIPA1L3, MANBA, VAC14, CXCR2, FGFR2, NTF4, ACACB, BRCC3, PDE6B, SOCS3, MAP2K2, RELA, HTR1B, MAP1LC3B, SMYD3, COX6B2, OR7A5, CALM1, GABRB3, BCL2, CXCL10, ALDH3A1, ATP1A2, ACTC1, ID4, ZNF559-ZNF177, SLC1A7, PTPN11, SLC22A7, GATA4, GDPD1, CUL1, DDO, CA14, UGP2, CCND2, PPARGC1A, PGR, CTF1, CDC25C, FGF17, TUBB4A, SLC26A3, NEIL3, DCC, RFK, MAP3K7, ADCY2, ZNF98, STX8, TAB3, POP5, ZNF783, CDH15, KLHL13, POLD3, SDS, DUOX1, TWIST1, BIRC5, SUCLA2, GOT1L1, ZNF157, IMPDH2, TUBA4A, GPX2, POLD2, HLCS, UCN, UROS, SNRPD3, E2F2, CYP27A1, ATP6V1C2, LIAS, AJUBA, ATP6V0A4, TUBB3, MMP1, A4GALT, ITGA5, MAPK3, REC8, HPN, ACE2, CD81, IL1A, KCNJ1, POLR2H, CLTA, NAGS, SIPA1, IRAK1, OR2B6, COX7A2, TCF7L1, EFNB1, PABPC1, WNT7A, KRT16, HSP90B1, AIFM2, TXNL4A, ST6GALNAC4, HK3, CYBA, INMT, ASPA, FH, PSME3, TNF, SH3GL3, HSF1, ATG2B, CRYAB, KCNJ15, GUCY2C, RPS2, GLB1, RAB7B, IAPP, OR2T8, CYP11A1, SGMS1, MAPK8, TPO, CAMK1D
